Gene lists read by software from the paper's tables and supplementary files (Rummagene). Names were converted to human gene symbols, whatever the organism studied; row order is not kept.

Genes (5): BATF FOS FOSL1 FOSL2 JUNB
Column: 41467_2026_68909_MOESM1_ESM.pdf-23-Unnamed_14

Genes (12): CDKN2A CLDN4 COL1A1 FN1 ICAM1 ITGB6 KRT17 KRT8 MMP7 SFN SOX4 TP63
Column: 41467_2026_68909_MOESM1_ESM.pdf-24-ATCS

Genes (6): ABCA3 ETV5 LAMP3 NAPSA SFTPA1 SFTPB
Column: 41467_2026_68909_MOESM1_ESM.pdf-24-AT2

Genes (5): AGER AQP5 CAV1 CLIC5 PDPN
Column: 41467_2026_68909_MOESM1_ESM.pdf-24-AT1

Genes (9): CAV1 CLIC5 HNF1B NAPSA PMAIP1 POSTN RTKN2 SLC34A2 SOX4
Column: 41467_2026_68909_MOESM1_ESM.pdf-25-Gene

Genes (12): AGER ATF3 COL1A1 CTHRC1 ITGB6 KRT17 KRT19 MMP7 SFN SFTPA1 SFTPC TP63
Column: 41467_2026_68909_MOESM1_ESM.pdf-26-Gene

Genes (1335): ABCA12 ABCC12 ABHD2 ABI1 ABLIM1 ABRA ABTB1 ACCSL ACE2 ACMSD ACO1 ACP3 ACSL5 ACTBL2 ACTL7B ACTR2 ACVR2A ADAM10 ADAM12 ADAMTS15 ADAMTS18 ADAMTS3 ADAMTS9 ADGRB2 ADGRE1 ADGRF4 ADGRF5 ADGRV1 ADH1C ADH7 ADORA2A ADRB2 AFAP1L2 AGBL1 AGTR2 AHCYL1 AHNAK2 AIMP1 AK2 AKAP13 AKR1D1 ALDH1A3 ALDH1B1 ALDH7A1 ALG10B ALK ALKBH3 ALS2CL AMN AMOT AMOTL1 AMZ2 ANK3 ANKDD1B ANKK1 ANKRD11 ANKRD30A ANKRD39 ANKRD44 ANKRD50 ANKS6 ANO3 ANO5 AP2B1 APOLD1 AQP4 AREL1 ARFGEF1 ARFIP1 ARHGAP12 ARHGAP15 ARHGAP21 ARHGDIB ARHGEF10L ARHGEF38 ARL4C ARL4D ARL8B ARMC2 ARRDC3 ARSL ART4 ASB2 ASB5 ASB7 ASB9 ASCC2 ASCC3 ASPG ASPSCR1 ASTN2 ATAD1 ATE1 ATG10 ATG5 ATOX1 ATP10B ATP1A2 ATP1A4 ATP2B4 ATP2C2 ATP6V1G3 ATP6V1H ATP8B1 ATPSCKMT ATXN10 B3GNT3 B4GALT4 BAAT BAIAP2L1 BAMBI BANK1 BARD1 BATF BBX BCAR3 BCAS2 BCHE BCKDHB BCL2A1 BCL3 BDH1 BEND3 BHLHE22 BHLHE40 BHLHE41 BHMT BIRC3 BLID BMAL2 BMP2 BMPR1B BOD1 BOD1L1 BSPRY BTBD9 BTG1 BTG4 C10orf67 C11orf58 C11orf87 C3 C3orf38 C4BPA C6orf15 C6orf62 C7 C8orf48 C9orf72 CA10 CABLES1 CABP7 CABYR CADPS2 CALHM6 CALN1 CAPN13 CAPNS1 CAPZA2 CAPZB CARMIL1 CARTPT CAST CAV2 CBR4 CCAR2 CCDC170 CCDC57 CCDC6 CCDC71L CCDC88B CCDC89 CCDC91 CCNL1 CCT2 CD109 CD226 CD274 CD38 CD40LG CD47 CD55 CD82 CD96 CDC42BPB CDC42EP2 CDC42SE2 CDC7 CDH18 CDH4 CDH6 CDH9 CDK13 CDK14 CDK17 CDK20 CDKN2A CDRT15L2 CEACAM16 CEBPB CELA3B CENPX CEP128 CEP41 CEP83 CEP97 CERT1 CES1 CHAC2 CHD9 CHEK2 CHI3L2 CHIA CHIC2 CHML CHRNA9 CHST1 CHST6 CHST7 CHSY3 CIBAR2 CILP2 CITED4 CLDN1 CLEC4A CLIP4 CLTB CLTRN CLXN CMIP CMSS1 CMTM6 CMTM7 CMTM8 CNBD2 CNGB1 CNOT6L CNTN5 COL12A1 COL21A1 COL27A1 COL6A3 COL7A1 COL8A1 COMMD7 COP1 COPS8 COQ7 CORIN CORO6 COX6C CPA1 CPA6 CPAMD8 CPEB1 CPEB2 CPEB4 CPNE4 CPS1 CRABP1 CREB1 CREB3L3 CRH CRISPLD1 CRLF2 CRMP1 CRYBG1 CRYBG3 CSF1 CSF2RA CSGALNACT1 CSN2 CSNK1A1 CTPS1 CTSO CXCL1 CXCL13 CXCL8 CXXC5 CYLC2 CYP11A1 CYP17A1 CYP24A1 CYP26A1 CYP26B1 CYP2A7 CYP2B6 CYP2F1 CYP2S1 CYP7B1 CYRIB CYTH1 CYTH3 CYYR1 DAD1 DAO DBX1 DCAF12 DCAF12L1 DCBLD1 DCBLD2 DCLK3 DCN DCP1A DDIT4 DDR1 DDX1 DDX18 DDX28 DDX47 DENND1B DENND2C DENND4C DGKD DGKH DGKK DHX36 DHX8 DIAPH3 DIO2 DIPK2B DIRAS2 DISC1 DKK2 DLC1 DLG1 DLG5 DMRT1 DMRTA2 DNAAF4 DNAH17 DNAH2 DNAJA4 DNAJB1 DNAJB12 DNAJC3 DNAL1 DOCK11 DOCK3 DOCK5 DOK6 DPF3 DPH6 DPP9 DPT DPYD DPYSL3 DRAM1 DRD5 DSE DST DTL DUSP10 DUSP4 DUSP5 DUSP6 DVL1 DYM DYRK2 E2F7 E2F8 EBF2 EBI3 EDN2 EED EFEMP1 EFHC2 EFHD2 EFNB1 EFNB2 EGF EGFR EHD2 EHHADH EIF2AK2 EIF2AK4 EIF3H EIF5 EIF5A2 ELF2 ELK3 ELOVL6 ENPEP EPAS1 EPB41L1 EPG5 EPHA3 EPHA7 EPM2A EPS15 ERAP1 ERBIN EREG ERP27 ESR1 ETS1 EVC EXOC2 EXOC4 EXOSC3 F11 F2RL3 F3 FABP5 FADD FAF1 FAM120B FAM13A FAM220A FAM81B FANCL FANK1 FAT4 FBLN2 FBXO15 FBXO17 FBXO7 FEM1A FERMT1 FGD3 FGFBP1 FHIT FHL2 FHOD3 FIGNL1 FILIP1L FLT1 FLVCR2 FMN1 FN1 FNBP1L FNTB FOXE1 FOXI1 FOXK1 FOXP2 FOXQ1 FRAS1 FRMD3 FRMD4B FRMD5 FRMPD3 FRS2 FUNDC1 FUT8 FZD1 FZD5 FZR1 G2E3 GABBR2 GADD45G GALM GALNT17 GALNT5 GALNT7 GAS6 GC GCC2 GCLC GCOM1 GCSH GEMIN8 GIMD1 GIPC1 GJA1 GLIS3 GLRA1 GLRA2 GLS GM2A GMNC GMNN GNG2 GNGT1 GNRH1 GOLGA6L10 GOLGA6L9 GOLGA7B GOLIM4 GPATCH11 GPD2 GPR12 GPR149 GPR37 GPR39 GPR85 GPR88 GPX3 GRAMD2B GRB14 GREM1 GRHL3 GRID2 GRIP1 GSE1 GSK3B GSTCD GTF2I GTF2IRD1 GXYLT2 H2BC12L HACE1 HCAR3 HCCS HDAC2 HDAC7 HECTD1 HELB HES6 HHAT HHIPL2 HHLA1 HHLA2 HIGD1C HINT1 HIVEP3 HK1 HLA-F HLA-G HLX HMGA2 HNF4A HNF4G HNMT HNRNPD HNRNPLL HS3ST1 HS3ST5 HS6ST2 HSF2 HSPB1 HSPG2 HTRA4 HYCC1 IBTK ICA1 IER3 IER5 IFIT1B IFIT3 IFNAR1 IFNAR2 IFNG IFT57 IGF1 IGFBP7 IKZF1 IKZF2 IL10RB IL12B IL13RA1 IL15 IL17B IL1A IL1B IL1RAP IL1RAPL2 IL21R IL23R IL31RA IL4 IL4R IL6 IL7R ILRUN IMP4 IMPG2 INO80D INPP4B INSL3 INTS12 IPMK IRGC IRS1 IRS2 ITGB1 ITM2B ITPR2 JAML JCAD JMJD7 JMY JPH1 KANK1 KAZN KCND1 KCND2 KCNG1 KCNIP1 KCNIP4 KCNJ16 KCNK2 KCNMA1 KCNMB2 KCNN2 KCNN4 KCNQ3 KCNQ5 KCNRG KCNS1 KCNU1 KCTD12 KCTD16 KCTD19 KCTD3 KCTD4 KDM6B KDM8 KIAA0408 KIAA1217 KIF16B KIF26B KIF3B KIF3C KIFC3 KIT KITLG KL KLF12 KLF4 KLF5 KLF7 KLHL13 KLHL25 KLHL31 KLKB1 KMO KPNA2 KRABD4 KRTAP10-1 KRTAP2-3 KTN1 LAMB3 LANCL2 LARS1 LAX1 LAYN LCLAT1 LCOR LCP2 LDHAL6B LHFPL5 LHX9 LIMS1 LINGO2 LIPC LIPM LIX1 LMAN2 LMO7 LNPEP LNX1 LPP LRGUK LRMDA LRP10 LRRC1 LRRC3 LRRC37A3 LRRC55 LRRK1 LRRN3 LSG1 LSM8 LTA4H LTBP2 LY96 LYPLAL1 LYVE1 LYZL1 MAF MAGEB2 MAGEF1 MAGI1 MAGI3 MAL2 MALRD1 MANBA MANF MAP1B MAP2K2 MAP2K6 MAP3K13 MAP3K5 MAP3K7 MAP3K9 MAP7 MAPKBP1 MAX MBD2 MBIP MDFIC MDGA2 MDH2 MEAK7 MECOM MED18 MED21 MED27 MED4 MED6 MEF2C MEIS1 MET METTL14 METTL15 METTL25 MGARP MGAT1 MGAT5 MGLL MGST1 MICU1 MLIP MLLT10 MMP12 MMP14 MMP3 MON2 MORF4L2 MPZL3 MR1 MREG MRGPRX2 MRPL1 MRPL33 MRPL39 MSRB3 MTCL3 MTMR10 MTMR12 MTSS1 MTURN MUC16 MUC21 MUC22 MUC4 MXD3 MYC MYDGF MYL12B MYO1E MYOF MYOZ2 MYT1L MZT2A NAB1 NACC2 NALF1 NAMPT NANOS3 NAP1L5 NAT2 NAV2 NAV3 NBAS NCALD NCK2 NCOA2 NCOA3 NCOR2 NDEL1 NDUFB5 NDUFB9 NEBL NEDD4 NEK7 NELL1 NETO1 NF2 NFATC2 NFATC3 NFIC NFKB1 NFXL1 NGF NIBAN2 NIPAL4 NKAIN1 NLN NLRP3 NOG NOL10 NOL4L NOP53 NOX4 NPAS2 NPC1L1 NPFFR2 NPIPA7 NPNT NPTX2 NR1D2 NR2E3 NR2F2 NR4A2 NR5A2 NRIP1 NRP1 NRP2 NSMCE1 NSMCE2 NTMT1 NTN1 NTNG1 NUFIP1 NUP160 NXPH3 NYAP2 ODC1 OGDHL OGFOD2 OLA1 OLIG1 OPCML OPN5 OPRK1 OR10G2 OR10G3 OR14J1 OR1M1 OR2J2 OR4E2 OR5H14 OR5H2 OR9A4 ORM1 OSBPL11 OSBPL1A OSBPL3 OSBPL9 OSGIN2 OSR1 OTUD1 OTUD5 OXR1 P2RY1 PACSIN3 PAG1 PAH PALLD PALM2AKAP2 PAN3 PARD3 PARM1 PAX8 PAX9 PBX4 PCDH7 PCTP PDCD1LG2 PDCD4 PDCL3 PDE1C PDE3A PDE4D PDE5A PDE6H PDGFC PDGFRA PDIK1L PDK1 PDLIM2 PDSS1 PDSS2 PECR PELI1 PELI2 PEMT PER2 PF4 PFKP PGAP1 PGRMC2 PHACTR1 PHACTR3 PHF3 PHKB PHTF1 PHTF2 PICALM PIGN PIK3C2G PIK3R1 PIM1 PITRM1 PITX2 PIWIL4 PJA1 PKIA PLA2R1 PLAUR PLB1 PLCG2 PLCL1 PLCZ1 PLD4 PLEKHA2 PLEKHG4 PLEKHM3 PLIN2 PLK2 PLPP3 PLPPR1 PLXDC2 PLXNA4 PM20D1 PMEPA1 PNMA1 PNRC1 PODXL POFUT1 POLA2 POLI POLR2M POR POT1 POU2F3 PPFIA1 PPFIA2 PPM1H PPP1CB PPP1R17 PPP2R2A PPP2R2B PPP2R5A PPP3CA PPP4R2 PPTC7 PRDM14 PRDX5 PRDX6 PRELID2 PRICKLE2 PRIMA1 PRKAR1B PRKCE PRKD1 PRKX PRL PRPS1 PRPS2 PRR5L PRSS12 PRTG PSD2 PSD4 PSMB1 PSMD6 PTBP2 PTEN PTHLH PTPA PTPN1 PTPN20 PTPN3 PTPRD PTTG1 PUM1 PUS7 PWWP3B PYGL PYGO1 QTMAN R3HDML RAB10 RAB22A RAD51AP2 RAD9B RADX RAI1 RALA RALGPS2 RANBP3 RAP1GDS1 RAP2B RAPGEF1 RAPGEF4 RAPGEF6 RASEF RASGEF1B RASGRP1 RASL10B RASSF6 RASSF8 RBFOX2 RBM20 RBM47 RBPJ RDH10 RERG RFPL4B RFX2 RFX7 RFXAP RGS18 RGS3 RGS6 RHBDD2 RHEX RIGI RIMS1 RIN2 RIOX2 RIPK2 RIPK4 RIPOR2 RMDN2 RMI1 RNASEH2B RNF141 RNF144B RNF152 RNF183 RNF19B RNF213 RNF222 RNGTT ROBO1 ROS1 RPA3 RPA4 RPL10L RPL24 RPL31 RPS6KA2 RSPH3 RWDD3 S100A10 S1PR3 SARAF SATB1 SATB2 SDK1 SEMA3D SEMA7A SEPTIN11 SERINC3 SERPINF1 SERTM1 SESN1 SESN2 SESTD1 SETBP1 SFRP5 SGCZ SH2D1A SH3RF2 SHB SHC3 SHOX SHROOM3 SHROOM4 SIGLEC15 SIK1 SIK2 SIM1 SIPA1L1 SIPA1L2 SKIC3 SKIC8 SLC16A3 SLC18A1 SLC22A23 SLC24A3 SLC25A13 SLC25A21 SLC26A11 SLC26A9 SLC35C1 SLC35D1 SLC35D4 SLC35E3 SLC36A3 SLC38A4 SLC44A3 SLC4A3 SLC4A4 SLC66A1 SLC6A1 SLC6A11 SLC6A14 SLC6A2 SLC9A7 SLIT1 SLITRK3 SLITRK6 SMAD7 SMARCA2 SMCO3 SMG9 SMIM20 SMIM24 SMIM30 SMNDC1 SMURF2 SMYD3 SMYD4 SNAI2 SNAPC1 SNX19 SOCS6 SORL1 SOX4 SOX6 SOX9 SP100 SP3 SPACA4 SPAG16 SPATA31D1 SPATA31D4 SPDEF SPDYC SPECC1L SPIN1 SPNS2 SPOCD1 SPOP SPP2 SPRED2 SPRY1 SRP14 SRPK1 SRPK2 SSBP2 SSH2 SSPN SSTR1 STAC STAMBPL1 STARD13 STATH STAU2 STC2 STEAP1B STK32A STK38L STOML3 STPG1 STX8 STXBP1 SUCO SULF1 SULT2B1 SUPT7L SUSD3 SUSD6 SVIL SVIP SVOP SVOPL SYCE1L SYCP2 SYNDIG1 SYNPO2 SYT1 SYT15 SYT16 SYTL1 SYTL2 SYVN1 TACR2 TAF4 TAGAP TAS1R3 TAS2R1 TAS2R16 TBC1D2 TBC1D5 TBL1XR1 TBPL2 TCEAL1 TCF7L1 TDRD3 TDRD9 TECRL TENM1 TENM2 TENT5A TES TEX13C TEX35 TFAP2A TFPI2 TGFA TGFB2 TGFBR3 TGOLN2 THADA THAP6 THOC2 THRB THSD4 TICAM1 TIGIT TIMM23B TIMP3 TIPARP TKT TLCD5 TLE1 TMC7 TMCC3 TMEM130 TMEM138 TMEM163 TMEM167A TMEM191C TMEM207 TMEM216 TMEM217 TMEM247 TMEM250 TMEM255B TMEM45B TMEM51 TMEM92 TMPRSS2 TMT1A TNFAIP2 TNFRSF11A TNFSF4 TNIP1 TNK2 TNP1 TNR TNS1 TNS3 TOM1L1 TOMM7 TPBG TPGS2 TPRG1 TPT1 TRAF6 TRAPPC12 TRIB1 TRIM2 TRIM24 TRIM32 TRIM36 TRIM55 TRIM63 TRIM9 TRMO TRMT10B TRMT9B TRPC4 TRPM1 TRPS1 TRPV3 TRUB1 TSC22D1 TSHB TSLIG3B TSPAN12 TSPAN18 TSPAN2 TTC28 TTPAL TUBA3E TXN TYR UBAP1 UBE2H UBE2L3 UBE3D UGGT2 UGP2 UGT2A1 UNC5C UNC5CL UPK1B UQCR10 USH2A USP12 USP13 USP22 USP24 USP30 USP40 UTP18 VAV1 VAV3 VCAM1 VDR VEPH1 VGLL1 VLDLR VPS13B VPS37B VPS54 VPS8 VRK2 VWA2 VWA8 WASHC3 WBP1L WDR44 WDR76 WNT7A WNT7B XIAP XYLT1 YAP1 ZBED2 ZBP1 ZC3H12C ZC3HC1 ZCCHC2 ZDHHC13 ZDHHC6 ZEB1 ZEB2 ZFAND3 ZFP62 ZFP64 ZFR ZMYND8 ZNF385B ZNF431 ZNF438 ZNF460 ZNF543 ZNF618 ZNF703 ZNF705A ZNF714 ZNF778 ZNG1B ZNRF2 ZP3 ZSWIM4 ZSWIM6
Column: 41467_2026_68909_MOESM4_ESM.xlsx-Supplementary_Data_2-Unnamed_0

Genes (313): ABCA4 ABHD17C ACAP2 ADAM7 ADCY2 ADCY8 AGA AGXT2 AKAP6 ALCAM ALDH1L2 ALX1 ANGPT1 ANKRD30B ANKRD7 ANKS4B ANLN AOAH AP2A2 APIP APLP2 ARHGAP18 ARHGAP24 ARHGAP5 ARID5B ARNT ARNT2 ASZ1 ATG4C ATL2 ATP2B1 ATP5PF ATP9B B3GAT1 BICC1 BICD2 BMP4 C1GALT1 C5orf24 C5orf46 C6 CAPZA3 CASK CAVIN2 CCDC148 CCDC80 CCL20 CCN2 CCND1 CD200R1L CDH10 CDH11 CDH2 CDH5 CDKN3 CDR2 CEACAM5 CEACAM7 CHD1 CHMP4B CHRDL1 CHST9 CIDEC CLEC14A CNTNAP4 COL28A1 COMMD5 CRLS1 CRYBB3 CRYM CSMD3 CSNK1G3 CST5 CTBP2 CTH CTSC CTSH CTSK DDX46 DERA DIPK2A DNAI2 DOCK1 DOCK7 DPP10 DPP4 EBF3 EDRF1 EFNA5 EHF ELL2 ELMO1 EML6 EPRS1 ERMP1 EVI5 EXT1 FAAP24 FAM193B FBL FBXO33 FER FGA FGFR4 FRY FSBP FSTL1 GADD45A GALNT13 GAPVD1 GAREM1 GARNL3 GCLM GCNA GCNT2 GDA GLS2 GNAS GNAT3 GNG12 GOPC GPR78 GPRC5B GRIA3 GYPC GZF1 H1-0 HACD2 HAVCR1 HECTD2 HEY2 HKDC1 HPX HSD17B7 HTR1A HTR1F HTR2A HYCC2 IDH2 IFRD1 IL12A ITPR3 JADE2 JADE3 KCNJ3 KCNK16 KDR KIF19 KIF1B KIF6 KIF9 KLHDC7A KLHDC7B KLHL23 KNOP1 KREMEN1 LACC1 LAMA2 LGSN LHFPL7 LRRCC1 MAPK10 MAPKAP1 MCM8 MED30 MEP1B MERTK MGMT MIPOL1 MMACHC MOXD1 MPDZ MRPL15 MYLK NAA11 NABP1 NAPB NDFIP2 NDST3 NDUFAF2 NEFM NEIL3 NELFCD NEURL3 NFATC1 NPS NUS1 OAZ2 OGT OR13F1 OR4B1 OR9G4 ORC2 PADI1 PAQR3 PCSK1 PCSK9 PDXK PDZD2 PGD PHYHIPL PKHD1 PLA2G1B PLEKHA5 PLXNA2 PMFBP1 POLR3E PON2 PON3 POU1F1 PPA1 PPP1R3C PPP4R1 PRAG1 PRDM10 PRDM9 PRDX1 PRKAG2 PROX1 PSMC4 PTGER3 PTP4A1 PVR PYGB RAB31 RAB38 RAD54B RALYL RAP2C RASGRF1 RASSF9 RBMS1 RBMS2 RBMS3 RERGL RGN RHEB RHOB RHPN2 RPL5 RPUSD3 RRP1B RSPO2 S100G SAR1B SEC23A SERINC5 SERTAD2 SETD2 SFT2D3 SIRT4 SLC15A5 SLC19A3 SLC1A4 SLC2A8 SLC30A10 SLIT2 SMYD2 SNRPE SOX17 SPINK5 SPTBN1 SRD5A3 SSB SUCLA2 SUGCT SUSD4 TCIM TCP11 TENT4A THBS4 TIMD4 TLR5 TM2D1 TMED9 TMEM26 TMEM41B TMEM72 TMEM87B TMPO TPCN2 TRAM1L1 TRIM14 TRIM3 TRIM45 TRIOBP TRMT44 TSN TYMP TYRP1 UPP2 UQCC2 USP17L3 VTCN1 WAC WDR33 WEE1 WNT2 ZAR1L ZBED6 ZFAND5 ZFHX3 ZMAT4 ZNF143 ZNF250 ZNF277 ZNF341 ZNF484 ZNF519 ZNF608 ZNF609 ZNF710 ZNRF3
Column: 41467_2026_68909_MOESM4_ESM.xlsx-Supplementary_Data_2-Unnamed_1

Genes (324): ABI3BP ADAMTS5 ADGRB3 ADGRL2 ADNP ADRA1B AEBP2 AGR3 AHR ALPK2 AMMECR1 ANXA2R APOB APP APPL2 AREG ARF6 ARHGAP42 ARHGEF28 ASAP1 ATP11A BACH1 BCAS1 BCAS4 BCO1 BHLHE40 BTC C1D CAMK1G CASP10 CBLB CCDC112 CCDC68 CD28 CD33 CDH26 CEACAM20 CELF4 CERS6 CFLAR CFTR CHST11 CKAP4 CMPK2 CNOT4 CNTN1 COG2 COL17A1 COL24A1 CORO2A COXFA4L3 CPM CPN2 CPNE8 CPSF6 CSN1S1 CTAGE1 CTTNBP2 CYB5A CYFIP2 CYP1B1 CYP2J2 CYRIA DAB2 DAB2IP DAOA DDX60 DDX60L DEPDC1 DEPDC1B DHFR2 DIAPH2 DLGAP1 DNAJC15 DOP1A DPY19L1 DUSP26 EDN1 EHBP1 EIF4E3 EIF4G2 ELOVL7 EML1 ENC1 ENOX1 ENPP6 ENTREP2 EPHA5 ESR2 ETAA1 EVL FAM133A FAM3D FAP FASLG FAT3 FEM1C FGD6 FGF2 FGFR2 FGGY FIGN FLRT3 FNDC9 FNIP2 FOXA1 FOXD2 FOXP1 FREM2 FRMD6 FRMPD4 FSHR FXN FXYD4 FZD4 GAB1 GABRP GALC GAP43 GBE1 GCFC2 GGTLC1 GLUD2 GLYATL3 GNS GOLGA8J GOLPH3 GPC3 GPC4 GPR156 GRM7 GRPR GXYLT1 HAAO HABP2 HEMK2 HES1 HGD HGF HINT3 HOOK1 ICAM1 IFIT5 IFNE IGFBP3 IGSF23 IL6ST INTS10 IRF2 ITGA1 ITGB6 JUN KCNH7 KCTD1 KIAA1328 KICS2 KIF21A KRT17 KRT20 KRT23 LMBRD1 LMO3 LMO4 LPIN2 LPL LRATD2 LRIG3 LRP12 LSAMP MAP3K1 MAP3K7CL MARCKS MBNL3 MDM2 MMRN1 MPC1 MPP7 MROH2B MRPL4 MSL3 MSX2 MTAP MTCL1 MTNR1B MUC6 MYCN MYO16 MYOM1 NCOA7 NDUFB4 NDUFV2 NECTIN1 NECTIN3 NEDD4L NEDD9 NFIA NFKBIZ NOSTRIN NPSR1 NR2C1 NR3C2 NRG1 NRXN1 NTM NUAK1 NUDT6 OR5AK2 OTOL1 P3H2 PACRGL PAPPA PARP14 PARP15 PCLO PDGFA PDZRN4 PGBD5 PGM3 PKN2 POFUT3 POLR3B POU5F1B POU6F2 PPM1E PPP2R5E PRKN PRLR PRSS23 PRSS3 PSD3 PTPRJ QKI RAD51B RANBP17 RAPGEF2 RAPH1 RASGEF1A RASSF3 RBBP8 RGMB RGS2 RHAG RIC1 RNF186 SCHIP1 SCN3A SELENOP SEMA3C SEMA3E SFR1 SGO1 SGPP1 SH2D4A SIGLECL1 SKAP1 SLC16A12 SLC16A7 SLC22A1 SLC22A2 SLC28A3 SLC2A2 SLC2A9 SLC30A4 SLC38A11 SLC41A2 SMARCA5 SMC2 SMIM15 SNCAIP SNX11 SNX2 SOX11 SPRY2 SQOR SRGAP1 STRA8 SULT1B1 SULT1C2 SULT1C3 SULT1E1 SUN3 SYNE2 TCF4 TFAP2B TFG TGFBR2 TGIF1 THY1 TIMM21 TJP1 TJP2 TM4SF4 TMEFF2 TMEM17 TMEM170B TMX1 TNFSF13B TNFSF18 TNIK TP63 TRABD2B TRIM37 TTLL11 UBE2R2 UFM1 UNC13C UPP1 USP25 VCPKMT VPS41 WDR1 WDR11 WDR72 WWTR1 XTBD1 XXYLT1 ZBED5 ZBTB20 ZFP36L1 ZFP36L2 ZFPM2 ZNF217 ZNHIT6 ZPLD1
Column: 41467_2026_68909_MOESM4_ESM.xlsx-Supplementary_Data_2-Unnamed_2

Genes (126): ADRA1B AGR3 AHR ANXA2R APP APPL2 AREG ARF6 ARHGAP42 ARHGEF28 BCAS1 BCAS4 BCO1 CASP10 CBLB CCDC68 CDH26 CERS6 CFLAR CFTR CHST11 CKAP4 COG2 CORO2A COXFA4L3 CPNE8 CTTNBP2 CYFIP2 CYP1B1 CYP2J2 DAB2 DAB2IP DDX60 DDX60L DEPDC1B DIAPH2 DLGAP1 ELOVL7 ENC1 ENOX1 FAM3D FEM1C FGD6 FGGY FIGN FNIP2 FOXA1 FOXP1 FRMD6 FRMPD4 GABRP GALC GNS GOLPH3 GRM7 HABP2 HGD HOOK1 ICAM1 IFIT5 IGFBP3 IL6ST INTS10 IRF2 ITGB6 KIF21A KRT17 KRT23 LMBRD1 LRIG3 LRP12 LSAMP MAP3K1 MBNL3 MPP7 MSL3 MTAP MTCL1 MYO16 NDUFB4 NDUFV2 NECTIN1 NFIA NFKBIZ NOSTRIN NR3C2 PARP14 PDGFA PGM3 PKN2 POU6F2 PRKN PRLR PSD3 PTPRJ RAD51B RASGEF1A RASSF3 SCN3A SEMA3C SH2D4A SLC16A7 SLC28A3 SLC2A2 SLC38A11 SLC41A2 SNCAIP SNX11 SQOR SRGAP1 SULT1C2 SULT1E1 TGIF1 TJP2 TM4SF4 TMEM17 TNFSF13B TP63 UFM1 VPS41 WDR1 WDR11 WDR72 ZBTB20 ZFP36L2 ZNF217
Column: 41467_2026_68909_MOESM4_ESM.xlsx-Supplementary_Data_2-Unnamed_3

Genes (68): ATF1 ATF2 ATF7 BHLHE41 CEBPA CTCF CTCFL E2F4 EGR1 EGR2 ELF1 ELF4 ELF5 ELK1 ELK4 EN1 FLI1 FOXD3 FOXF1 FOXH1 FOXK1 FOXL2 FOXO1 FOXO3 FOXP1 GATA1 GATA2 GATA3 GATA4 GATA6 GRHL2 HNF1A HNF1B IRF4 ISL1 KLF1 KLF10 KLF14 KLF3 KLF4 KLF5 KLF6 KLF9 MAFB MAZ MITF MYB NF1 NFIL3 NFYA NKX2-2 NKX2-5 NKX3-1 NR4A1 PDX1 RFX1 RFX2 RFX5 SIX1 SP1 SP5 STAT1 STAT3 STAT4 TFE3 TFEC TRPS1 WT1
Column: 41467_2026_68909_MOESM5_ESM.xlsx-Supplementary_Data_3-Unnamed_1

Genes (26): ATF3 BACH1 BACH2 BATF CREB5 FOS FOSL1 FOSL2 FOXA2 FOXA3 FOXK2 FOXM1 JUNB JUND MAFA MAFK NFE2 NFE2L2 NKX2-1 SIX4 SOX10 TEAD1 TEAD2 TEAD3 TEAD4 TP73
Column: 41467_2026_68909_MOESM5_ESM.xlsx-Supplementary_Data_3-Unnamed_4

Genes (8): E2F6 E2F7 EPAS1 HIF1A PAX8 RORC SOX7 ZFX
Column: 41467_2026_68909_MOESM5_ESM.xlsx-Supplementary_Data_3-Unnamed_8

Genes (6): CLDN4 COL1A1 COL3A1 CTHRC1 KRT19 SFN
Column: 41467_2026_68909_MOESM9_ESM.xlsx-Figure_3-Unnamed_1

Genes (8): COL1A1 CTHRC1 ITGB6 KRT17 MMP7 POSTN SFN SOX4
Column: 41467_2026_68909_MOESM9_ESM.xlsx-Figure_5-Unnamed_14

Paper: PMC12901050
